Paper: PMC7987320
Source: Rummagene, which extracts columns of genes from supplementary tables. Genes are given as human symbols even where the study used another organism, and not in the table's order.

Column: ott-14-2003.nxml--Gene_Markers
Caption: DCs/exhausted T cells in tumor and normal tissue was explored from TCGA through GEPIA (**Table 2**)  Correlation Analysis Between DNASE1L3 and Immune Cells in Tumor/Normal Tissue of TCGA Through GEPIA2HLA-DPB1HLA-DQB1HLA-DRAHLA-DPA1BDCA-1(CD1C)BDCA4(NRP1)CD11c(ITGAX)PD-1(PDCD1)CTLA4LAG3TIM-3(HAVCR2)GZMB
Genes (7): CTLA4 GZMB HLA-DPA1 HLA-DPB1 HLA-DQB1 HLA-DRA LAG3
